Gene lists read by software from the paper's tables and supplementary files (Rummagene). Names were converted to human gene symbols, whatever the organism studied; row order is not kept.

Genes (103): AAK1, ABL1, ABL2, ACVR1, AKT1, AKT2, ALK, AURKA, BMP2K, BMX, BRAF, BTK, BUB1, CDC42BPB, CDC7, CDK1, CDK12, CDK13, CDK16, CDK2, CDK5, CDK8, CDK9, CDKL2, CDKL3, CDKL5, CHEK1, CHEK2, CLK1, CLK3, CSF1R, DAPK1, DAPK2, DAPK3, DCLK1, DDR1, DYRK2, EGFR, EPHA2, EPHA3, EPHA7, EPHA8, EPHB1, EPHB3, EPHB4, FES, FGFR1, FGFR2, FGFR4, GRK5, GSK3B, HCK, IGF1R, INSR, IRAK4, ITK, KIT, LCK, LIMK1, LIMK2, MAP3K20, MAPK3, MARK2, MELK, MERTK, MET, MST1R, NEK2, NTRK1, NTRK2, NTRK3, OXSR1, PAK1, PAK4, PAK5, PAK6, PDPK1, PIM1, PKN1, PLK1, PLK2, PLK3, PTK2, PTK2B, PTK6, RET, RIPK2, SLK, SRC, SRPK1, STK10, STK24, STK25, STK4, TBK1, TEK, TNK2, TTBK1, TTK, ULK1, VRK1, VRK2, WEE1
Column: pnas.1814279116.sd02.xlsx-Supplementary-data-Cluster-labe-Uniprot

Genes (31): ABL1, ABL2, ALK, BRAF, CDK16, CDK2, CDK8, CSF1R, DDR1, EPHA2, EPHA3, EPHA7, FGFR4, FLT3, IGF1R, INSR, KIT, LCK, LIMK2, MELK, MET, NTRK1, NTRK2, NTRK3, PDPK1, PTK2, PTK2B, RIPK1, RIPK2, STK10, TEK
Column: pnas.1814279116.sd03.xlsx-Supplementary-TypeII-All_csv-Uniprot

Genes (163): AAK1, ABL1, ABL2, ACVR1, AKT1, AKT2, ALK, AURKA, AXL, BMP2K, BMPR2, BMX, BRAF, BTK, BUB1, CDC42BPB, CDC7, CDK1, CDK12, CDK13, CDK16, CDK2, CDK4, CDK5, CDK6, CDK7, CDK8, CDK9, CDKL1, CDKL2, CDKL3, CDKL5, CHEK1, CHEK2, CLK1, CLK2, CLK3, CSF1R, CSK, DAPK1, DAPK2, DAPK3, DCLK1, DDR1, DMPK, DYRK2, EGFR, EPHA2, EPHA3, EPHA5, EPHA7, EPHA8, EPHB1, EPHB3, EPHB4, ERBB2, ERBB3, ERBB4, ERN1, FES, FGFR1, FGFR2, FGFR3, FGFR4, FLT3, FYN, GAK, GRK4, GRK5, GRK6, GSK3B, HCK, IGF1R, IKBKB, ILK, INSR, IRAK4, ITK, KIT, KSR2, LCK, LIMK1, LIMK2, LYN, MAP3K20, MAPK1, MAPK3, MARK2, MARK3, MARK4, MASTL, MELK, MERTK, MET, MKNK1, MKNK2, MLKL, MST1R, MYLK4, NEK1, NEK2, NEK7, NTRK1, NTRK2, NTRK3, OXSR1, PAK1, PAK4, PAK5, PAK6, PASK, PDPK1, PHKG2, PIM1, PIM2, PKN1, PKN2, PLK1, PLK2, PLK3, PLK4, PTK2, PTK2B, PTK6, RAF1, RET, RIOK1, RIPK1, RIPK2, ROCK1, ROCK2, ROR2, ROS1, SGK1, SLK, SNRK, SRC, SRPK1, SRPK2, STK10, STK16, STK24, STK25, STK26, STK3, STK4, STK40, TBK1, TEK, TNIK, TNK2, TRIB1, TTBK1, TTK, ULK1, VRK1, VRK2, VRK3, WEE1, WEE2, WNK1, WNK3, ZAP70
Column: pnas.1814279116.sd01.xlsx-Supplementary-data-Cluster-labe-Uniprot

Paper: PMC6452665
